Paper: PMC11076976
Gene lists read by software from the paper's tables and supplementary files (Rummagene). Names were converted to human gene symbols, whatever the organism studied; row order is not kept.

Column: mmc1.docx-1-
Genes (34): KRAS, PIK3R1, FGFR1, TBX3, MAP2K4, CDH1, NRAS, HRAS, EGFR, MYC, AKT1, ERBB3, ERBB2, RUNX1, AR, CDKN1B, CCND1, RAD51C, FGFR2, ESR1, MAP3K1, GATA3, PTEN, BRCA2, WEE1, CDK6, CBFB, PIK3CA, BRCA1, PALB2, CDK4, FOXA1, RB1, TP53

Column: mmc1.docx-2-PFS_at_baseline
Genes (17): GATA3, TBX3, RUNX1, CDH1, FOXA1, WEE1, AKT1, FGFR1, TP53, PIK3CA, MAP3K1, BRCA2, MAP2K4, CBFB, ESR1, AR, CCND1

Column: mmc2.xlsx-Baseline-Gene
Genes (27): AKT1, CBFB, CDH1, PTEN, FGFR1, PIK3R1, ERBB3, MAP2K4, BRCA1, RUNX1, TBX3, FOXA1, GATA3, PALB2, CCND1, WEE1, RB1, MAP3K1, ESR1, BRCA2, AR, TP53, CDKN1B, EGFR, RAD51C, CDK6, PIK3CA

Column: mmc2.xlsx-Early_disappearance-Gene
Genes (27): MAP3K1, CBFB, FOXA1, CDKN1B, NRAS, TBX3, FGFR1, CCND1, GATA3, HRAS, CDK6, RUNX1, CDH1, PIK3R1, RAD51C, TP53, ESR1, ERBB3, PIK3CA, MAP2K4, BRCA2, PTEN, ERBB2, WEE1, AR, EGFR, AKT1

Column: mmc2.xlsx-Enriched_gene_mutations-Gene
Genes (25): FGFR1, CDH1, ESR1, TP53, NRAS, RUNX1, AKT1, FOXA1, EGFR, CCND1, RAD51C, BRCA1, GATA3, MAP2K4, AR, PIK3CA, BRCA2, KRAS, FGFR2, HRAS, ERBB2, WEE1, MAP3K1, TBX3, PALB2
